Paper: PMC4417576
Source: Rummagene, which extracts columns of genes from supplementary tables. Genes are given as human symbols even where the study used another organism, and not in the table's order.

Column: ECAM2015-387357.nxml--Groups
Caption: **Table 5**  Effects of farnesol supplementation with different doses for 5 weeks on inflammatory mediator and marker levels in BALF of OVA/AL-sensitized and -challenged BALB/c asthmatic miceGroupsDCFLFMFHPCNSC
Genes (7): DCDC2, FH, FLT3LG, FMOD, DCX, PC, IL1B

Column: ECAM2015-387357.nxml--Inflammatory_mediator_levels_in_BALF
Genes (6): FLT3LG, PC, DCX, FH, FMOD, DCDC2

Column: ECAM2015-387357.nxml--Cytokines_secreted_by_splenocytes
Genes (5): PC, FH, IL1B, FMOD, FLT3LG
